Paper: PMC6009034
Source: Rummagene, which extracts columns of genes from supplementary tables. Genes are given as human symbols even where the study used another organism, and not in the table's order.

Column: 12864_2018_4860_MOESM4_ESM.xlsx-Feuil1-Unnamed_8
Caption: a human homolog in the Interferome database (section type I IFN) [31] (Additional file **4**)  List of rainbow trout genes significantly induced after incubation with inactivated VHSV (adj. p < 0.01, FC > 2,5 or < 0.4), having human putative homolog(s) registered in the Interferome database (Section type I IFN) [http://interferome.org/interferome/home.jspx]. (XLSX 208 kb)
Genes (1502): A1CF, AADACL4, ABCA4, ABCB6, ABCC1, ABCC2, ABCC3, ABCC4, ABCC5, ABCG2, ABHD10, ABHD15, ABHD17B, ABLIM3, ABRA, ABTB3, ACAP1, ACAP3, ACBD5, ACLY, ACOXL, ACSL1, ACSL3, ACTA1, ACTC1, ACTN3, ACYP1, ADAM12, ADAMTSL2, ADCY2, ADCY6, ADGRA3, ADGRD1, ADHFE1, ADK, ADORA2A, ADORA2B, ADPRM, ADRB1, ADRB2, ADSS1, AFDN, AFG3L2, AGA, AGAP2, AGO1, AGO3, AGPAT4, AGTPBP1, AHNAK2, AHR, AK4, AKAP6, AKR1B1, ALAD, ALAS1, ALDH6A1, ALG12, ALOX5, ALOX5AP, ALPK2, ALPK3, AMH, AMN1, ANGPTL1, ANK1, ANKAR, ANKH, ANKRD1, ANKRD10, ANKRD13C, ANOS1, ANTXR2, AOC3, AOPEP, AOX1, AP1S1, AP3B2, APBA1, APBA2, APBB1IP, APBB2, APBB3, APOL6, ARAP1, ARAP3, ARFGEF3, ARHGAP11A, ARHGAP15, ARHGAP26, ARHGAP32, ARHGAP39, ARHGAP44, ARHGAP45, ARHGEF19, ARHGEF5, ARHGEF7, ARID3A, ARID3B, ARL4D, ARL5B, ARL6IP5, ARMH1, ARRDC3, ASB13, ASB14, ASCL1, ASCL4, ASS1, ATAD2, ATF3, ATF7IP, ATG2B, ATL1, ATMIN, ATP11A, ATP11C, ATP13A3, ATP1A1, ATP1A3, ATP2C1, ATP4A, ATP5PO, ATP6V0A1, ATP6V1A, ATP6V1B2, ATP8B1, AVIL, AXDND1, B3GALT2, B3GALT4, B3GNT5, B3GNT9, B4GALT1, BACH2, BAG3, BAIAP2, BBOF1, BBS10, BBS12, BCAR3, BCL2L11, BCL2L14, BCO1, BCOR, BCR, BHLHA15, BICDL1, BICRAL, BIN2, BLNK, BMAL1, BMP4, BMP7, BMP8B, BNIPL, BOLA3, BPGM, BRD4, BRF1, BST1, BTG3, BTN2A2, BZW2, C10orf71, C16orf46, C17orf58, C19orf67, C1GALT1, C1QTNF3, C2CD2, C3orf38, C5orf63, C6orf136, C8orf33, CABLES2, CABP7, CACHD1, CACNA1D, CACNA1E, CACNA2D2, CAMK1G, CAMK2N2, CAMSAP1, CAMSAP2, CAPN15, CASP8, CASR, CAVIN1, CBARP, CBFB, CBX4, CCDC134, CCDC136, CCDC141, CCDC158, CCDC73, CCDC88A, CCDC88C, CCL19, CCN1, CCN2, CCNB2, CCNY, CCP110, CCSER1, CD200, CD247, CD274, CD276, CD40, CD81, CD83, CD9, CDC25B, CDC42EP2, CDC42EP4, CDC50B, CDCA7L, CDHR5, CDK12, CDK18, CDKL1, CDKN2C, CDKN2D, CDO1, CDR2L, CDX2, CELF3, CELSR2, CENPE, CEP85L, CERS1, CERS6, CERT1, CETN2, CFAP221, CFAP44, CFAP70, CFDP1, CGAS, CGN, CGNL1, CH25H, CHKA, CHN1, CHST11, CHST6, CIC, CIPC, CISH, CITED2, CLASP1, CLCN3, CLDN12, CLEC11A, CLHC1, CLIC2, CMKLR1, CMKLR2, CMPK2, CNST, CNTN1, CNTNAP2, CNTNAP5, COL10A1, COL14A1, COL21A1, COL28A1, COQ10B, CORO1B, CORO1C, CORO2A, CPAP, CPEB1, CPEB2, CPEB4, CPNE4, CPO, CRACDL, CRELD1, CRIM1, CRIP3, CRLF1, CRP, CRY1, CRYBG3, CRYGB, CSDC2, CSNK1G1, CSPP1, CSRNP1, CSRNP2, CSRNP3, CTNND2, CTSL, CUBN, CXCL14, CXCL6, CXCR1, CYB561, CYB5A, CYGB, CYP1B1, CYP2A13, CYP7B1, CYRIB, CYSLTR2, CYTH1, CYTH3, DAAM2, DAB2, DALRD3, DAZAP1, DCAF6, DCUN1D5, DDHD2, DDIT4, DDR2, DEDD2, DENND2B, DENND5A, DENND5B, DEPDC1, DEPTOR, DGAT1, DGKH, DGKZ, DHCR7, DHRS13, DHRS7C, DHRSX, DHTKD1, DHX33, DHX58, DIDO1, DIPK1B, DIRAS2, DKK2, DLGAP4, DLST, DMBX1, DMXL2, DNAAF6, DNAH12, DNAH8, DNAJC30, DNAJC6, DNAL1, DNMT3B, DNTTIP2, DOCK3, DOCK4, DOCK9, DOP1A, DPF3, DPP10, DPYSL2, DPYSL5, DRD2, DSCC1, DSP, DST, DTNBP1, DTX4, DUSP10, DUSP23, DUSP4, DUSP5, DVL1, DVL2, EDEM1, EEPD1, EFCAB8, EFEMP1, EFEMP2, EFHD2, EFNB1, EFNB2, EGLN3, EGR2, EHD1, EHD4, EIF4G1, EIF4G3, ELAPOR1, ELAPOR2, ELL2, ELMO2, ELOVL5, ELOVL6, ELOVL7, EME1, EML6, EMP3, ENDOD1, ENO2, ENSA, EPB41L1, EPB41L4A, EPHA2, EPHB2, EPO, EPS15, ERBB4, ERGIC2, ERGIC3, ERICH2, ERICH3, ERMAP, ERMP1, ERN1, ERRFI1, ESR1, ESRRG, ETFA, ETFRF1, ETHE1, ETNK1, ETS1, ETS2, ETV4, EVPL, EZR, F2, F2RL3, FA2H, FAM110A, FAM110B, FAM111A, FAM171B, FAM174B, FAM20C, FAM222A, FAM47E, FAM50A, FAM53A, FAM53C, FAM78B, FAM89A, FAR1, FAT1, FAT4, FBRSL1, FBXO33, FBXO41, FBXO48, FCF1, FCHO1, FCHO2, FCHSD2, FDX2, FGA, FGD3, FGD5, FGFR1, FGFRL1, FGL2, FHDC1, FHIP1A, FHL3, FIBP, FILIP1L, FIP1L1, FITM1, FKBP1B, FKBP1C, FKBP8, FLNC, FLVCR1, FMO5, FNBP1, FNBP1L, FNDC10, FNDC5, FNIP1, FOS, FOSB, FOSL1, FOXG1, FOXJ1, FOXL1, FOXN3, FRMD4A, FRMD4B, FRMPD1, FRRS1, FRRS1L, FRYL, FSTL3, FTH1, FYB1, FYN, FZD1, FZD9, G0S2, G6PD, GABRR2, GADD45A, GADD45B, GALNT3, GALR2, GAPDH, GBP1, GBP3, GCDH, GCLC, GCLM, GCNT4, GCOM1, GCSH, GDA, GDPD1, GDPD2, GEM, GFM1, GFOD1, GFOD2, GFPT1, GFRA2, GIMAP2, GIMAP4, GIMAP7, GIMAP8, GLCCI1, GLP2R, GLRX2, GLS, GLUL, GMNN, GNAT1, GNG12, GPATCH11, GPD1, GPR132, GPR135, GPR137B, GPR156, GPR20, GPX1, GPX2, GRAMD1C, GRB2, GRIA3, GRINA, GRK1, GRK5, GRK6, GRTP1, GSAP, GSTA3, GTF2A1, GUCY2C, H1-0, H1-10, H2AC21, H2AX, HABP4, HACD2, HACL1, HAL, HAUS3, HCFC2, HDAC7, HEBP1, HECW2, HEG1, HELLS, HELZ2, HERC3, HERC4, HERC5, HERC6, HEXIM1, HEY1, HFM1, HHLA2, HIBADH, HIC2, HIF1AN, HIP1R, HIPK2, HIVEP2, HIVEP3, HK1, HMCN1, HMG20B, HMOX1, HMOX2, HNRNPC, HOMER1, HORMAD1, HOXC5, HOXD10, HPD, HPGD, HPGDS, HPRT1, HPSE2, HSP90AA1, HSPA4L, HSPA8, HSPB7, HTR1B, HTR3A, HYAL2, IDH1, IDS, IER3, IER5, IFFO1, IFI44, IFI44L, IFIT5, IFNA2, IFT56, IFT81, IGF2BP1, IGFALS, IL10RB, IL11, IL16, IL17RC, IL1R1, IL1R2, IL20RA, IL4I1, ILDR2, IMPACT, IMPG2, INAVA, INHBA, INHBB, INPP5J, IP6K2, IPCEF1, IPO13, IPO9, IQGAP1, IQGAP2, IRF1, IRF7, IRF8, IRS1, IRS2, ITGA5, ITGA8, ITGAL, ITGB1, ITGB6, ITIH3, ITM2C, ITPKA, ITPR1, ITPRID2, ITSN2, IZUMO1, JAG2, JAGN1, JAKMIP1, JPH3, JUND, KANK1, KAZN, KCNH1, KCNH3, KCNH4, KCNIP1, KCNJ5, KCNK10, KCNQ2, KCTD5, KCTD7, KCTD8, KDM6B, KDSR, KEAP1, KIAA0319L, KIAA0586, KIF13B, KIF26B, KISS1R, KLF2, KLF9, KLHDC8A, KLHL31, KNTC1, KPNA3, KRT17, L3MBTL1, LAMC2, LARP6, LDAH, LDHB, LDLR, LDLRAP1, LETMD1, LGALS1, LIM2, LIMK1, LINGO2, LINGO3, LITAF, LMNA, LMO2, LMO4, LNX1, LNX2, LONRF2, LOXL2, LPCAT1, LPL, LRBA, LRCH2, LRCH3, LRRC24, LRRC38, LRRC41, LRRC49, LRRC52, LRRC58, LRRC69, LRRC73, LRRC74A, LRRC75A, LRRC8C, LRRN1, LTBP4, LTO1, LYPD6, LZTS2, MACF1, MAGI1, MAGI3, MAMDC4, MAP1A, MAP1B, MAP3K10, MAP3K21, MAP3K5, MAP3K9, MAP4K3, MAPK15, MAPK4, MAPK8IP1, MAPK8IP3, MAPKAPK2, MAPRE2, MARCHF7, MAST1, MAT2A, MATCAP2, MATN1, MBD4, MBD5, MBNL2, MBTPS1, MCF2, MCF2L, MCM6, MCOLN1, MCPH1, MED26, MEFV, MEGF9, METTL23, MFSD11, MFSD8, MGARP, MGAT5, MGST3, MICAL2, MICAL3, MICALL1, MICALL2, MID1, MIDN, MKNK2, MLF1, MLLT11, MMP13, MMP20, MMP23B, MPG, MPRIP, MPV17L, MRC1, MRPL28, MSI1, MSLN, MSS51, MTERF2, MTF1, MTFR1, MTMR10, MTMR11, MTMR7, MTMR9, MTSS2, MUC4, MVD, MX1, MX2, MXRA7, MYB, MYBL1, MYCL, MYCN, MYH10, MYH9, MYL6, MYLK, MYLK4, MYO1E, MYO1F, MYO5A, MYO6, MYO7A, MYO9A, MYO9B, MYOM1, MYOZ2, NAB2, NADK, NADSYN1, NAMPT, NANOG, NAV2, NAV3, NBEAL1, NCEH1, NCKAP5L, NCOR2, NDNF, NDRG3, NECAP2, NECTIN3, NEFH, NEFL, NEFM, NEK4, NES, NEU4, NFATC1, NFIL3, NGB, NGEF, NHERF1, NHSL3, NICOL1, NIPBL, NLN, NLRC3, NLRC5, NLRP1, NLRP12, NME5, NMNAT2, NODAL, NOVA1, NPDC1, NPL, NR4A1, NR6A1, NRARP, NRTN, NSG2, NT5C3A, NT5DC2, NTN4, NUCB2, NUDCD3, NUDT15, NUGGC, NUP210, NUP43, NUP93, NWD1, NXNL2, NYAP1, OAZ2, OCRL, OCSTAMP, OFD1, OGFR, OGFRL1, OLFM4, OSBP2, OSBPL3, OTOP1, OXSM, P2RX5, P2RY4, P4HTM, PACSIN1, PACSIN3, PAG1, PAK1, PAK4, PALLD, PAPSS2, PAQR5, PAQR6, PAQR7, PARD6A, PARD6B, PARP12, PARP14, PCDH10, PCDH12, PCDH18, PCLO, PCNX2, PCNX4, PCSK5, PCYT1A, PCYT1B, PDCD6, PDE11A, PDE4B, PDE4DIP, PDE6G, PDE7A, PDIA3, PDK3, PDLIM2, PDLIM3, PDLIM4, PDXK, PEG10, PELI1, PET100, PEX11A, PFKFB2, PFKFB4, PGA5, PGAP1, PGD, PGPEP1, PHACTR2, PHC2, PHKG2, PHLDA1, PHLPP2, PHOSPHO1, PHYHIP, PI4K2A, PICK1, PIEZO2, PIGT, PIK3C2B, PIK3CB, PIK3CD, PIK3R6, PIM3, PIP4K2A, PIP5K1A, PIP5K1C, PITPNA, PITPNM1, PITX2, PKD1L2, PKP2, PKP3, PKP4, PLA2G12B, PLA2G4A, PLAT, PLAU, PLCL2, PLD1, PLEKHA5, PLEKHG6, PLIN2, PLK3, PLPP1, PLPP2, PLXNA3, PLXND1, PMEL, PMF1-BGLAP, PMPCB, PNP, PNPLA2, PNPLA6, POC1B, PODN, POLR2A, POLR3G, PPL, PPOX, PPP1R10, PPP1R12A, PPP1R14A, PPP1R14B, PPP1R16A, PPP1R2, PPP1R27, PPP1R3A, PPP1R3D, PPP3CA, PRDM1, PRDM6, PRDX1, PRDX6, PRF1, PRKAG2, PRKCQ, PRKG1, PRLR, PRODH, PROSER2, PRR11, PRR12, PRUNE1, PRXL2B, PSD2, PSD3, PSMC3IP, PSTPIP2, PTCH2, PTDSS1, PTGER4, PTGES, PTGES3L-AARSD1, PTGR1, PTGS2, PTH1R, PTK2B, PTPDC1, PTPN12, PTPN4, PYCARD, QPRT, RAB11FIP4, RAB27B, RAB37, RAB7A, RAD54L2, RALGDS, RALYL, RAMP1, RAP1GAP, RAP2B, RAPH1, RARG, RASA4, RASGEF1C, RASGRP1, RASSF1, RASSF3, RBM24, RBM38, RBM4B, RBMS1, RBMS3, RC3H1, RC3H2, RCBTB2, RCOR2, RDH12, RECQL, REEP5, RERGL, REV3L, RFESD, RFK, RFX2, RGL1, RGL2, RGS12, RGS14, RGS5, RHOV, RIC8A, RIMKLB, RIN2, RIPK2, RIPOR2, RNASEK, RND1, RND2, RND3, RNF11, RNF128, RNF135, RNF144A, RNF144B, RNF186, RNF19A, RNF19B, RNF213, RNF34, RO60, ROBO2, ROBO3, ROBO4, RPE65, RPGR, RPS6KA2, RPS6KB1, RPS6KL1, RSAD2, RTKN, RTP3, RUFY2, RUSC1, RUSC2, RYR2, S1PR1, SACK1H, SACM1L, SACS, SAMD3, SAMD4A, SAMD9, SAMD9L, SAR1A, SAT1, SBK1, SCAF4, SCAMP1, SCAP, SCARB2, SCD5, SCHIP1, SCRG1, SDC4, SDHA, SDHB, SEC22B, SELENOO, SELP, SELPLG, SEMA3C, SEMA3F, SEMA4D, SEMA4G, SENP6, SERPINA1, SERPINC1, SERPINE1, SERPINF2, SESN1, SETMAR, SEZ6, SFMBT2, SGCE, SGCG, SGIP1, SGK1, SGMS2, SGPP1, SGSM3, SH2D7, SH3BP1, SH3BP2, SH3BP4, SH3D19, SH3KBP1, SH3TC1, SHANK1, SHD, SHROOM2, SHTN1, SINHCAF, SIPA1L1, SIRAL1, SIRT3, SLA, SLC10A4, SLC12A3, SLC12A7, SLC12A8, SLC16A10, SLC16A12, SLC16A7, SLC17A5, SLC17A6, SLC1A4, SLC1A5, SLC22A5, SLC25A1, SLC25A25, SLC25A29, SLC25A33, SLC25A34, SLC25A35, SLC25A37, SLC26A2, SLC27A4, SLC2A1, SLC2A13, SLC2A5, SLC2A8, SLC30A1, SLC35A1, SLC35A3, SLC35D1, SLC35E1, SLC37A4, SLC39A3, SLC40A1, SLC45A4, SLC4A3, SLC51A, SLC52A3, SLC66A2, SLC6A1, SLC6A13, SLC6A4, SLC6A8, SLC6A9, SLC7A11, SLC7A3, SLC7A5, SLC7A8, SLC9A1, SLCO5A1, SMAD1, SMAP1, SMPD2, SMTN, SMTNL2, SMYD2, SNCG, SNTB2, SNX11, SNX20, SNX22, SNX27, SOBP, SORD, SORL1, SOWAHA, SOWAHC, SOX13, SOX9, SP5, SPAG9, SPATA13, SPATA22, SPECC1L, SPMIP2, SPRY1, SPRY2, SPRY3, SPRY4, SPTBN1, SPTBN5, SPTLC2, SPX, SQLE, SQSTM1, SRGAP1, SRL, SSUH2, ST3GAL1, ST8SIA4, ST8SIA5, STAMBPL1, STARD13, STARD9, STAT1, STAT4, STEAP1, STING1, STK10, STK38L, STON2, STOX1, STPG1, STRIP1, STX12, STX3, STX5, STXBP1, STXBP6, SULT6B1, SV2A, SVEP1, SVOP, SWAP70, SYN2, SYN3, SYNGAP1, SYT12, SYT2, SYTL1, SYTL2, SYTL5, TACC1, TAF4, TAF4B, TANC1, TAS1R1, TBC1D16, TBC1D24, TBC1D9, TBC1D9B, TCF12, TCF15, TCF23, TCN1, TDRP, TEAD1, TECR, TECTA, TEF, TENT4B, TENT5C, TESK2, TEX47, TFAP2B, TFB1M, TFE3, TFEB, TFEC, TGFA, TGFB1, THAP12, THAP4, TIGAR, TIMD4, TIMELESS, TIMP2, TINAGL1, TIPARP, TIPE1, TJP2, TJP3, TKTL2, TLCD2, TLCD3A, TLCD4, TLN2, TLX3, TM7SF2, TMCC1, TMCC3, TMEM100, TMEM117, TMEM120B, TMEM138, TMEM150A, TMEM184B, TMEM198, TMEM220, TMEM230, TMEM238, TMEM255A, TMEM266, TMEM38B, TMEM39B, TMEM42, TMEM59L, TMEM63B, TMEM63C, TMEM65, TMOD4, TMX2, TNC, TNFAIP2, TNFRSF10A, TNFRSF1B, TNFRSF21, TNFSF11, TNNI1, TNNT3, TNR, TNS2, TNS3, TOB1, TOB2, TOP1, TOPAZ1, TOR4A, TP53INP2, TPBG, TRAF3IP2, TRAP1, TRIM16, TRIM21, TRIM25, TRIM27, TRIM35, TRIM36, TRIM39, TRIM42, TRIM47, TRIM65, TRIM69, TRIM8, TRIM9, TRIML1, TRPV1, TSGA10, TSHR, TSKU, TSPAN13, TSPAN15, TSPAN33, TSPAN5, TSPAN7, TTC21B, TTC39A, TTC6, TTLL1, TTLL10, TTLL6, TTN, TTYH2, TUBA1A, TUBA1B, TUBA1C, TUBG1, TULP1, TWIST1, TXN, TXNRD3, TYW1, UACA, UAP1, UBA52, UBB, UBE2A, UBE2D1, UBE2E2, UBE2QL1, UBE3B, UHRF1, ULK1, ULK2, UNC13A, UNC45B, URGCP, UROD, USP11, USP13, USP2, USP39, USP46, USP47, VAMP2, VASH1, VASN, VAT1L, VCL, VDR, VEGFA, VGF, VPS37B, VSIG10, WDR17, WDR31, WNK1, WNK2, WNT7A, WNT9B, WSB1, WSCD2, XAF1, XKR5, XKR8, YBX1, YME1L1, YPEL2, YWHAG, YWHAZ, ZBED1, ZC3H12A, ZCCHC2, ZCCHC24, ZDBF2, ZDHHC14, ZDHHC21, ZDHHC8, ZDHHC9, ZEB1, ZFAND2B, ZFP14, ZFYVE28, ZFYVE9, ZMAT1, ZMAT3, ZMAT4, ZMYND10, ZNF367, ZNF385D, ZNF408, ZNF516, ZNF524, ZNF541, ZNF644, ZNF648, ZNF703, ZNF771, ZNF821, ZNF852, ZNFX1, ZSCAN22, ZSWIM7
